Paper: PMC9413087
Gene lists read by software from the paper's tables and supplementary files (Rummagene). Names were converted to human gene symbols, whatever the organism studied; row order is not kept.

Column: Table5.XLSX-Sheet1-Supplementary_Table_1_mitochondrial_genes_and_ferroptosis_genes
Caption: Click here for additional data file
Genes (1134): AADAT, AARS2, AASS, ABAT, ABCA9, ABCB10, ABCB6, ABCB7, ABCB8, ABCD1, ABCD2, ABCD3, ABHD10, ABHD11, ACAA1, ACAA2, ACACA, ACACB, ACAD10, ACAD11, ACAD8, ACAD9, ACADL, ACADM, ACADS, ACADSB, ACADVL, ACAT1, ACCS, ACLY, ACO2, ACOD1, ACOT11, ACOT13, ACOT2, ACOT7, ACOT9, ACP6, ACSF2, ACSF3, ACSL1, ACSL6, ACSM1, ACSM2A, ACSM2B, ACSM3, ACSM4, ACSM5, ACSS1, ACSS3, ADCK1, ADCK2, ADCK5, ADCY10, ADHFE1, AFG1L, AFG3L2, AGK, AGMAT, AGPAT4, AGPAT5, AGXT, AGXT2, AHCYL1, AIFM1, AIFM2, AIFM3, AK2, AK3, AK4, AKAP1, AKAP10, AKR1B10, AKR7A2, ALAS1, ALAS2, ALDH18A1, ALDH1B1, ALDH1L1, ALDH1L2, ALDH2, ALDH3A2, ALDH4A1, ALDH5A1, ALDH6A1, ALDH7A1, ALDH9A1, ALKBH1, ALKBH7, AMACR, AMT, ANGEL2, ANTKMT, APEX1, APOO, APOOL, ARF5, ARG2, ARL2, ARMC10, ARMCX1, ARMCX2, ARMCX3, ARMCX6, ASPNAT, ATAD1, ATAD3A, ATAD3B, ATP23, ATP5F1A, ATP5F1B, ATP5F1C, ATP5F1D, ATP5F1E, ATP5IF1, ATP5MC1, ATP5MC2, ATP5MC3, ATP5ME, ATP5MF, ATP5MF-PTCD1, ATP5MG, ATP5MJ, ATP5MK, ATP5PB, ATP5PD, ATP5PF, ATP5PO, ATPAF1, ATPAF2, ATPSCKMT, AUH, AURKAIP1, BAD, BAK1, BAX, BBC3, BCAT2, BCKDHA, BCKDHB, BCKDK, BCL2, BCL2A1, BCL2L1, BCL2L10, BCL2L11, BCL2L13, BCL2L2, BCO2, BCS1L, BDH1, BID, BIK, BLOC1S1, BNIP3, BNIP3L, BOK, BOLA1, BOLA3, BPHL, C15orf61, C1QBP, C2orf69, C5orf63, C6orf136, C8orf82, CA5A, CA5B, CARS2, CASP3, CASP8, CASP9, CAT, CBR3, CBR4, CCDC127, CCDC51, CCDC90B, CDK5RAP1, CEP89, CHCHD1, CHCHD10, CHCHD2, CHCHD3, CHCHD4, CHCHD5, CHCHD6, CHCHD7, CHDH, CHPT1, CISD1, CISD3, CKMT1A, CKMT1B, CKMT2, CLPB, CLPP, CLPX, CLYBL, CMC1, CMC2, CMC4, CMPK2, COA1, COA3, COA4, COA5, COA6, COA7, COA8, COASY, COMT, COMTD1, COQ10A, COQ10B, COQ2, COQ3, COQ4, COQ5, COQ6, COQ7, COQ8A, COQ8B, COQ9, COX10, COX11, COX14, COX15, COX16, COX17, COX18, COX19, COX20, COX4I1, COX4I2, COX5A, COX5B, COX6A1, COX6A2, COX6B1, COX6B2, COX6C, COX7A1, COX7A2, COX7A2L, COX7B, COX7B2, COX7C, COX8A, COX8C, COXFA4, COXFA4L3, CPOX, CPS1, CPT1A, CPT1B, CPT1C, CPT2, CRAT, CRLS1, CROT, CRY1, CRYZ, CS, CSKMT, CYB5B, CYB5R3, CYC1, CYCS, CYP11A1, CYP11B1, CYP11B2, CYP24A1, CYP27A1, CYP27B1, D2HGDH, DAP3, DARS2, DBI, DBT, DCAKD, DCXR, DDX28, DECR1, DELE1, DGLUCY, DGUOK, DHODH, DHRS1, DHRS2, DHRS4, DHRS7B, DHTKD1, DHX30, DIABLO, DLAT, DLD, DLST, DMAC1, DMAC2, DMAC2L, DMGDH, DMPK, DNA2, DNAJA3, DNAJC11, DNAJC15, DNAJC19, DNAJC28, DNAJC30, DNAJC4, DNLZ, DNM1L, DTYMK, DUS2, DUT, EARS2, ECH1, ECHDC1, ECHDC2, ECHDC3, ECHS1, ECI1, ECI2, ECSIT, EFHD1, EHHADH, ELAC2, ENDOG, EPHX2, ERAL1, ETFA, ETFB, ETFBKMT, ETFDH, ETFRF1, ETHE1, EXD2, EXOG, FABP1, FAHD1, FAHD2A, FAM162A, FAM185A, FARS2, FASN, FASTK, FASTKD1, FASTKD2, FASTKD3, FASTKD4, FASTKD5, FBXL4, FDPS, FDX1, FDX2, FDXR, FECH, FH, FHIT, FIS1, FKBP10, FKBP8, FLAD1, FMC1, FOXRED1, FPGS, FTH1, FTMT, FUNDC1, FUNDC2, FXN, GADD45GIP1, GARS1, GATB, GATC, GATD3, GATM, GCAT, GCDH, GCSH, GDAP1, GFER, GFM1, GFM2, GHITM, GLDC, GLOD4, GLRX2, GLRX5, GLS, GLS2, GLUD1, GLUD2, GLYAT, GLYCTK, GOLPH3, GOT2, GPAM, GPAT2, GPD2, GPT2, GPX1, GPX4, GRHPR, GRPEL1, GRPEL2, GRSF1, GSR, GSTK1, GSTZ1, GTPBP10, GTPBP3, GTPBP6, GUF1, GUK1, HADH, HADHA, HADHB, HAGH, HAO2, HARS2, HCCS, HDHD3, HDHD5, HEBP1, HEMK1, HIBADH, HIBCH, HIGD1A, HIGD2A, HINT1, HINT2, HINT3, HMGCL, HMGCS2, HOGA1, HPDL, HSCB, HSD17B10, HSD17B4, HSD17B8, HSDL1, HSDL2, HSPA9, HSPD1, HSPE1, HTATIP2, HTD2, HTRA2, IARS2, IBA57, IDE, IDH2, IDH3A, IDH3B, IDH3G, IDI1, IFI27, IMMP1L, IMMP2L, IMMT, ISCA1, ISCA2, ISCU, ISOC2, IVD, KARS1, KGD4, KMO, KYAT3, L2HGDH, LACTB, LACTB2, LAP3, LARS2, LDHAL6B, LDHB, LDHD, LETM1, LETM2, LETMD1, LIAS, LIG3, LIPT1, LIPT2, LONP1, LRPPRC, LYPLA1, LYPLAL1, LYRM1, LYRM2, LYRM4, LYRM7, LYRM9, MACROD1, MAIP1, MALSU1, MAOA, MAOB, MARCHF5, MARS2, MAVS, MCAT, MCCC1, MCCC2, MCCD1, MCEE, MCL1, MCRIP2, MCU, MCUB, MCUR1, MDH2, ME2, ME3, MECR, METAP1D, METTL15, METTL17, METTL4, METTL5, METTL8, MFF, MFN1, MFN2, MGARP, MGME1, MGST1, MGST3, MICOS10, MICOS13, MICU1, MICU2, MICU3, MIEF1, MIEF2, MIGA1, MIGA2, MIMS1, MIMS2, MIPEP, MISO1, MIX23, MLYCD, MMAA, MMAB, MMADHC, MMUT, MOCS1, MPC1, MPC1L, MPC2, MPST, MPV17, MPV17L, MPV17L2, MRM1, MRM2, MRM3, MRPL1, MRPL10, MRPL11, MRPL12, MRPL13, MRPL14, MRPL15, MRPL16, MRPL17, MRPL18, MRPL19, MRPL2, MRPL20, MRPL21, MRPL22, MRPL23, MRPL24, MRPL27, MRPL28, MRPL3, MRPL30, MRPL32, MRPL33, MRPL34, MRPL35, MRPL36, MRPL37, MRPL38, MRPL39, MRPL4, MRPL40, MRPL41, MRPL42, MRPL43, MRPL44, MRPL45, MRPL46, MRPL47, MRPL48, MRPL49, MRPL50, MRPL51, MRPL52, MRPL53, MRPL54, MRPL55, MRPL57, MRPL58, MRPL9, MRPS10, MRPS11, MRPS12, MRPS14, MRPS15, MRPS16, MRPS17, MRPS18A, MRPS18B, MRPS18C, MRPS2, MRPS21, MRPS22, MRPS23, MRPS24, MRPS25, MRPS26, MRPS27, MRPS28, MRPS30, MRPS31, MRPS33, MRPS34, MRPS35, MRPS5, MRPS6, MRPS7, MRPS9, MRRF, MRS2, MSRA, MSRB2, MSRB3, MT-ATP6, MT-ATP8, MT-CO1, MT-CO2, MT-CO3, MT-CYB, MT-ND1, MT-ND2, MT-ND3, MT-ND4, MT-ND4L, MT-ND5, MT-ND6, MTARC1, MTARC2, MTCH1, MTCH2, MTERF1, MTERF2, MTERF3, MTERF4, MTFMT, MTFP1, MTFR1, MTFR1L, MTFR2, MTG1, MTG2, MTHFD1L, MTHFD2, MTHFD2L, MTHFS, MTIF2, MTIF3, MTO1, MTPAP, MTRES1, MTRF1, MTRF1L, MTRFR, MTX1, MTX2, MTX3, MUL1, MUTYH, MYG1, MYO19, NADK2, NAGS, NARS2, NAXD, NAXE, NBR1, NDUFA1, NDUFA10, NDUFA11, NDUFA12, NDUFA13, NDUFA2, NDUFA3, NDUFA5, NDUFA6, NDUFA7, NDUFA8, NDUFA9, NDUFAB1, NDUFAF1, NDUFAF2, NDUFAF3, NDUFAF4, NDUFAF5, NDUFAF6, NDUFAF7, NDUFAF8, NDUFB1, NDUFB10, NDUFB11, NDUFB2, NDUFB3, NDUFB4, NDUFB5, NDUFB6, NDUFB7, NDUFB8, NDUFB9, NDUFC1, NDUFC2, NDUFS1, NDUFS2, NDUFS3, NDUFS4, NDUFS5, NDUFS6, NDUFS7, NDUFS8, NDUFV1, NDUFV2, NDUFV3, NEU4, NFS1, NFU1, NGRN, NIF3L1, NIPSNAP1, NIPSNAP2, NIPSNAP3A, NIPSNAP3B, NIT1, NIT2, NLN, NLRX1, NME3, NME4, NME6, NMNAT3, NNT, NOA1, NOCT, NRDC, NSUN2, NSUN3, NSUN4, NT5DC2, NT5DC3, NT5M, NTHL1, NUBPL, NUDT13, NUDT19, NUDT2, NUDT5, NUDT6, NUDT8, NUDT9, OAT, OCIAD1, OCIAD2, OGDH, OGDHL, OGG1, OMA1, OPA1, OPA3, OSBPL1A, OSGEPL1, OTC, OXA1L, OXCT1, OXCT2, OXLD1, OXNAD1, OXR1, OXSM, PABPC5, PAICS, PAM16, PANK2, PARK7, PARL, PARS2, PC, PCBD2, PCCA, PCCB, PCK2, PDE12, PDE2A, PDF, PDHA1, PDHA2, PDHB, PDHX, PDK1, PDK2, PDK3, PDK4, PDP1, PDP2, PDPR, PDSS1, PDSS2, PET100, PET117, PEX11B, PGAM5, PGS1, PHB1, PHB2, PHYH, PICK1, PIF1, PIGBOS1, PINK1, PISD, PITRM1, PLD6, PLGRKT, PLPBP, PLSCR3, PMAIP1, PMPCA, PMPCB, PNKD, PNPLA8, PNPO, PNPT1, POLB, POLDIP2, POLG, POLG2, POLQ, POLRMT, PPA2, PPIF, PPM1K, PPOX, PPTC7, PRDX2, PRDX3, PRDX4, PRDX5, PRDX6, PRELID1, PRELID2, PRELID3A, PRELID3B, PREPL, PRIMPOL, PRKACA, PRKN, PRODH, PRODH2, PRORP, PRSS35, PRXL2A, PTCD1, PTCD2, PTCD3, PTGES2, PTGR3, PTPMT1, PTRH1, PTRH2, PUS1, PUSL1, PXMP2, PXMP4, PYCR1, PYCR2, PYURF, QDPR, QRSL1, QTRT1, RAB24, RAB5IF, RARS2, RBFA, RCC1L, RDH13, RDH14, RECQL4, REXO2, RFK, RHOT1, RHOT2, RIDA, RMDN1, RMDN3, RMND1, RNASEH1, ROMO1, RPIA, RPUSD3, RPUSD4, RSAD1, RTL10, RTN4IP1, SAMM50, SARDH, SARS2, SCO1, SCO2, SCP2, SDHA, SDHAF1, SDHAF2, SDHAF3, SDHAF4, SDHB, SDHC, SDHD, SDR39U1, SDSL, SELENOO, SEPTIN4, SERAC1, SERHL2, SETD9, SFXN1, SFXN2, SFXN3, SFXN4, SFXN5, SHMT2, SIRT3, SIRT4, SIRT5, SLC25A1, SLC25A10, SLC25A11, SLC25A12, SLC25A13, SLC25A14, SLC25A15, SLC25A16, SLC25A18, SLC25A19, SLC25A20, SLC25A21, SLC25A22, SLC25A23, SLC25A24, SLC25A25, SLC25A26, SLC25A27, SLC25A28, SLC25A29, SLC25A3, SLC25A30, SLC25A31, SLC25A32, SLC25A33, SLC25A34, SLC25A35, SLC25A36, SLC25A37, SLC25A38, SLC25A39, SLC25A4, SLC25A40, SLC25A41, SLC25A42, SLC25A43, SLC25A44, SLC25A45, SLC25A46, SLC25A47, SLC25A48, SLC25A5, SLC25A51, SLC25A52, SLC25A53, SLC25A6, SLC30A9, SLC8B1, SLIRP, SMDT1, SMIM20, SMIM8, SNAP29, SND1, SOD1, SOD2, SPATA19, SPATA20, SPG7, SPHK2, SPHKAP, SPIRE1, SPR, SPRYD4, SPTLC2, SQOR, SSBP1, STAR, STARD7, STOM, STOML2, STX17, STYXL1, SUCLA2, SUCLG1, SUCLG2, SUGCT, SUOX, SUPV3L1, SURF1, SYNJ2BP, TACO1, TAMM41, TARS2, TCAIM, TDRKH, TEFM, TFAM, TFB1M, TFB2M, THEM4, THEM5, THG1L, THNSL1, TIMCC, TIMM10, TIMM10B, TIMM13, TIMM17A, TIMM17B, TIMM21, TIMM22, TIMM23, TIMM29, TIMM44, TIMM50, TIMM8A, TIMM8B, TIMM9, TIMMDC1, TK2, TMEM11, TMEM126A, TMEM126B, TMEM143, TMEM14C, TMEM177, TMEM186, TMEM205, TMEM65, TMEM70, TMLHE, TOMM20, TOMM20L, TOMM22, TOMM34, TOMM40, TOMM40L, TOMM5, TOMM6, TOMM7, TOMM70, TOP1MT, TOP3A, TRAP1, TRIAP1, TRIT1, TRMT1, TRMT10C, TRMT2B, TRMT5, TRMT61B, TRMU, TRNT1, TRUB2, TSFM, TSPO, TST, TSTD1, TSTD3P, TTC19, TUFM, TWNK, TXN2, TXNRD1, TXNRD2, UCP1, UCP2, UCP3, UNG, UQCC1, UQCC2, UQCC3, UQCC4, UQCR10, UQCR11, UQCRB, UQCRC1, UQCRC2, UQCRFS1, UQCRH, UQCRQ, USP30, VARS2, VDAC1, VDAC2, VDAC3, VPS13D, VWA8, WARS2, XPNPEP3, YARS2, YBEY, YME1L1, YRDC

Column: Table5.XLSX-Sheet1-Unnamed_1
Caption: Click here for additional data file
Genes (114): ABCC1, ACACA, ACO1, ACSF2, ACSL1, ACSL3, ACSL4, ACSL5, ACSL6, AKR1C1, AKR1C2, AKR1C3, ALOX12, ALOX15, ALOX15B, ALOX5, ANO6, ATF4, ATG5, ATG7, ATP5MC3, AURKA, BAP1, BECN1, CARS1, CBS, CD44, CDKN1A, CDKN2A, CFTR, CHAC1, CISD1, CP, CRYAB, CS, CYBB, DPP4, EGLN1, ELAVL1, EMC2, EPAS1, FADS2, FANCD2, FDFT1, FH, FTH1, FTL, G3BP1, G6PD, GCLC, GCLM, GLS2, GOT1, GPX4, GSS, HELLS, HILPDA, HMGB1, HMGCR, HMOX1, HSBP1, HSPA5, HSPB1, IREB2, ITGA6, KEAP1, LAMP2, LOX, LPCAT3, MAP1LC3A, MAP1LC3B, MAP1LC3C, MAP3K5, MAPK1, MDM2, MIF, MT1G, MUC1, MYC, NCOA4, NFE2L2, NFS1, NQO1, OTUB1, PCBP1, PCBP2, PEBP1, PGD, PHKG2, PRKAA1, PRKAA2, PRNP, PTGS2, RB1, RPL8, SAT1, SAT2, SLC11A2, SLC1A5, SLC39A14, SLC39A8, SLC3A2, SLC40A1, SLC7A11, SOCS1, SQLE, STEAP3, TF, TFRC, TP53, TP63, VDAC2, VDAC3, ZEB1
